Source: Rummagene, which extracts columns of genes from supplementary tables. Genes are given as human symbols even where the study used another organism, and not in the table's order.

Genes (282): CAVIN4, DNAJC6, CCDC144A, SLC5A1, RYR2, FGF12, CHST9, NNT, TUBA3E, WWP1, GUCA1C, HSD17B12, TENT5C, PRDX3, MYZAP, ALDH6A1, SLC8A1, ACBD5, CASQ2, TENM2, MOG, TMEM252, NLGN1, MAOA, TMLHE, C6, FAM180A, GRIP1, ACO2, ESCO2, DSC1, MYLK3, SERTM1, TRMT61B, FBXO40, HS6ST3, FHIP1A, PLCL1, CNTNAP3C, PTPN20, ASB11, FAM169A, EIF2S3B, SCAPER, NCOA4, PDHX, PTPN11, FRMPD4, EPDR1, CPNE4, LPL, CLGN, DHTKD1, IDH3A, PALLD, L2HGDH, SFRP1, GMNC, LRRN3, CACNA2D1, SLC25A30, NCEH1, SYDE2, PKP2, GFM2, OPA1, DMD, HSPA2, TMEM178B, ENAM, LIN9, CLIC6, C8orf88, NALF2, CTNNA3, NUBPL, FRRS1L, SUCLA2, OXCT1, ATRNL1, PCLO, ERMP1, CSNK2A3, SGCD, PWWP3B, APOB, TXLNB, PCCA, SUSD5, ABCD2, SGPP2, CTNND2, CES5A, TMEM182, CCSER2, TYRP1, SBK2, PDZRN3, DSG2, PROX1, XIRP2, MMUT, UGT2B4, CLCN4, LRPPRC, HSDL2, KLHL38, NIPSNAP2, SCRN3, ZNF710, SPHKAP, SCAND3, LRRC14B, LDHAL6A, AGL, PDP1, CAP2, ACADSB, SCN1A, IDI2, ASB4, FASTKD1, CATSPERT, FRMPD1, ASB14, FRMD7, NIBAN1, ACTC1, USP13, XK, CERS6, KLHL32, MAPRE2, PFKM, EHF, SPIRE1, PCARE, FILIP1, TUBA3D, TMEM245, MBNL3, GPD1L, RORB, CKAP2, SYNPO2L, ERVMER34-1, CMYA5, TMEM74, ETV1, SSTR5, LGI3, CCDC141, EML5, NPR3, POPDC1, ITGAV, TBX20, SORBS2, PIK3R1, MCCC2, CNGB3, AQP4, B3GALT2, FKBP5, KLHL34, FER1L6, NAP1L3, ATP2A2, EHHADH, SIAH3, HMGCS2, POF1B, SLC16A1, KLHL31, NOMO3, PCDHAC2, PCDH7, NAP1L2, ASB5, ATP1A2, LRRC8E, PIP5K1B, CORIN, PPP1R1C, KLHL7, GJD2, PPP1R3A, IGSF5, B4GALT6, PDK1, PATJ, SLMAP, DSP, FYCO1, SETSIP, SYT13, TLCD4, FREM2, CCDC190, NT5C1A, ITGB1, SLC27A6, EPM2A, GRM1, EFHC2, TECRL, FRK, KY, ALOX15B, SMYD1, PPP2R3A, NTMT2, HOGA1, ANO5, SMCO1, SPOCK3, TEAD1, APOOL, FSD2, JAK2, SPATA46, DNAJC28, CRPPA, RAB9B, GPNMB, PM20D1, DBT, LMOD3, CYP51A1, INPP4B, SCN10A, PKDREJ, SYNC, CHRM2, PPEF1, FITM2, PAM, MACROD2, NOMO2, GUCY2C, TFRC, TACR2, SEMA5A, SBK3, LPAR3, SEC14L5, GRIN2A, ETFDH, VCL, SLC38A1, KBTBD13, UBR3, NDUFS1, MAOB, ULBP3, PTPN3, RD3L, AK3, ACSL1, VSNL1, ART1, GTF2I, SEMA3C, ACADM, RGS7BP, CDKL2, MRGPRE, POTEG, ASB15, VWA8, MAP3K20, NBEA, PRKAA2, PLN, SMAP1, FBXL17, PCYOX1, TSPAN12, GPR22, SLC2A12, GRM8, DLAT
Column: 12872_2025_5413_MOESM2_ESM.xlsx-Overlapping_Genes-Positive_DEGs_8_median_log2_FC_1_5_FDR_0_01

Paper: PMC12802031
